Paper: PMC6579986
Gene lists read by software from the paper's tables and supplementary files (Rummagene). Names were converted to human gene symbols, whatever the organism studied; row order is not kept.

Column: mmr-20-01-0281.nxml--Name
Caption: genes were identified as hub genes with an interaction degree ≥10 (Fig. 3A and **Table III**)  Hub genes identified in the protein interaction networkMAPK1PTENCREB1STAT3IFNGFLT1RELAIRS1DNAJC10CSNK2A1NCOR1NCK1SRFRELPAK3VHLGNAI2SDHCSNRPASOS1RAB7ARBBP5EIF4ENGFRBCL6RPS14EPHA4PXNEFTUD2UBE2L6NFATC2RHOQ
Genes (32): BCL6 CREB1 CSNK2A1 DNAJC10 EFTUD2 EIF4E EPHA4 FLT1 GNAI2 IFNG IRS1 MAPK1 NCK1 NCOR1 NFATC2 NGFR PAK3 PTEN PXN RAB7A RBBP5 REL RELA RHOQ RPS14 SDHC SNRPA SOS1 SRF STAT3 UBE2L6 VHL
